Paper: PMC3223197
Gene lists read by software from the paper's tables and supplementary files (Rummagene). Names were converted to human gene symbols, whatever the organism studied; row order is not kept.

Column: pone.0027770.s004.doc-0-Gene
Caption: PCR was carried out in a 25 µl reaction with 0.5 mM gene-specific primers (**Table S1**)  Real-time PCR primers for mRNA expression of known genes. (DOC)  Click here for additional data file
Genes (10): CCR7, CTLA4, FOXP3, IL2RA, STAT1, STAT2, STAT3, STAT4, STAT6, TNFRSF18
